Paper: PMC10924960 (part 3 of 4)
Gene lists read by software from the paper's tables and supplementary files (Rummagene). Names were converted to human gene symbols, whatever the organism studied; row order is not kept.

Column: 41598_2024_56025_MOESM3_ESM.xlsx-LV_vs_RV_All-GeneSymbol
Genes (2071): AAK1, AAMDC, AASS, ABAT, ABCA10, ABCA6, ABCA8, ABCA9, ABCB1, ABCC4, ABCC8, ABHD14B, ABHD17C, ABHD2, ABI2, ABI3BP, ABLIM2, ABLIM3, ABTB3, ACAA2, ACACB, ACAP1, ACCS, ACE2, ACER3, ACOT13, ACOT9, ACSF2, ACSL4, ACSM5, ACSS1, ACTA1, ACTMAP, ACTN2, ACTR2, ACTR3, ACTR8, ACVR1C, ADAM19, ADAM33, ADAMTS13, ADAMTSL2, ADAMTSL5, ADAT1, ADCY6, ADCYAP1R1, ADGRB3, ADGRG6, ADGRL2, ADGRL3, ADH1B, ADH1C, ADIPOQ, ADSS1, AFF4, AGBL3, AGK, AGO2, AGTPBP1, AGTR1, AJUBA, AKAP12, AKAP19, AKAP3, AKAP6, AKR1A1, AKR1C1, AKR1C2, AKT1, ALDH1A1, ALDH1A2, ALDH1B1, ALDH1L1, ALDH1L2, ALDH2, ALDH3A2, ALDH5A1, ALDH6A1, ALDOC, ALKBH1, ALPK3, ALS2, AMIGO2, AMOTL1, ANG, ANGPT1, ANK3, ANKRD1, ANKRD2, ANKRD34C, ANKRD35, ANKRD44, ANKRD50, ANKRD65, ANP32A, ANP32B, ANP32E, ANTXR1, ANXA1, ANXA2, AOC3, AOX1, AP1G1, AP1G2, AP1S2, AP2M1, AP3M2, APBA2, APC, APOB, APOOL, AQP3, AREL1, ARFGEF3, ARHGAP1, ARHGAP15, ARHGAP21, ARHGAP25, ARHGAP35, ARHGAP5, ARHGEF10, ARHGEF12, ARHGEF17, ARHGEF26, ARHGEF4, ARHGEF6, ARID1A, ARK2N, ARL4A, ARMCX2, ARMCX3, ARMH3, ARMH4, ARRB1, ARRB2, ARSB, ARSD, ARSG, ART3, ART4, ART5, ASAP1, ASB18, ASCC3, ASIC1, ASPA, ASPG, ASPN, ASS1, ASTN2, ASXL2, ATF6, ATF7IP2, ATG13, ATG2B, ATP11A, ATP1A2, ATP1B1, ATP1B3, ATP23, ATP2B1, ATP2B4, ATP2C1, ATP5ME, ATP5PO, ATP6V1B2, ATP6V1C1, ATP6V1D, ATP7B, ATP8B1, ATP8B4, ATP9A, ATRX, ATXN1L, ATXN7, AUNIP, AUTS2, AVEN, AVPR1A, AXL, AZIN1, B3GNT5, B4GALT6, BAALC, BACE1, BAD, BAMBI, BAZ1B, BBX, BCAR3, BCHE, BCL2, BCL6, BCL9, BDH1, BDNF, BDP1, BEX2, BGN, BICC1, BICD1, BIN1, BIRC3, BIRC6, BLM, BLOC1S1, BLTP3B, BMF, BMP2, BMP7, BMPER, BNIP3L, BOLA3, BORCS5, BPNT2, BRD10, BRD4, BRINP1, BRINP2, BRSK1, BST1, BTBD9, BUB1, C10orf71, C14orf132, C16orf89, C17orf58, C19orf12, C1GALT1, C1GALT1C1L, C1QL1, C1R, C1RL, C1S, C1orf105, C1orf198, C21orf91, C2CD3, C3, C4A, C4B, C5AR1, C5orf22, C5orf46, C7, C8orf34, CABLES1, CACHD1, CACNA1C, CACNA1E, CACNA1G, CACNA2D1, CACNA2D3, CACUL1, CACYBP, CADM1, CADM3, CALD1, CALU, CAMSAP2, CAP2, CAPG, CAPN10, CAPN14, CARNS1, CAST, CAVIN4, CBL, CBLB, CCDC136, CCDC138, CCDC163, CCDC190, CCDC57, CCDC63, CCDC69, CCDC74A, CCL13, CCL2, CCND1, CCND2, CCNG1, CCSER2, CD248, CD274, CD34, CD5L, CD99, CDC14B, CDC27, CDC42EP3, CDC42EP4, CDH13, CDH19, CDH2, CDH6, CDHR1, CDHR3, CDK12, CDK13, CDK20, CDK5RAP3, CDK8, CDNF, CDO1, CDON, CDS2, CDYL2, CEBPA, CEL, CELF1, CENPA, CENPX, CEP104, CEP112, CEP126, CEP192, CEP85L, CERT1, CFAP251, CFAP263, CFAP61, CFAP70, CFD, CFI, CFL2, CFTR, CHADL, CHAF1B, CHD3, CHGB, CHI3L2, CHL1, CHML, CHN1, CHODL, CHRDL1, CHRDL2, CHRNA10, CHTOP, CIDEA, CIDEC, CIMAP3, CIROZ, CKAP2, CKAP4, CKAP5, CKS1B, CLASP1, CLCN6, CLEC2D, CLEC4F, CLGN, CLIC5, CLIC6, CLMP, CLPB, CLSTN2, CLSTN3, CMBL, CMC1, CMTM4, CMTM5, CMYA5, CNKSR3, CNN1, CNNM2, CNNM4, CNOT6, CNOT6L, CNPY4, CNRIP1, CNTFR, CNTN1, CNTNAP1, CNTNAP2, COBL, COL11A2, COL15A1, COL19A1, COL21A1, COL24A1, COL27A1, COL28A1, COL4A1, COL4A3, COL4A4, COL6A1, COL6A2, COL6A6, COL9A3, COLEC11, COLGALT2, COLQ, COMMD8, COMP, COPA, COPS6, COPZ2, COQ10B, COQ8A, COQ8B, CORO2B, COX10, COX14, COX15, COX7A1, COX7B, CP, CPA3, CPAP, CPEB4, CPNE3, CPNE8, CPOX, CPQ, CPSF2, CPVL, CPXM1, CRADD, CREB3L1, CREB5, CRIM1, CRIP3, CRISPLD2, CRK, CRYL1, CRYM, CSGALNACT1, CSRNP3, CSRP1, CSRP2, CSRP3, CST3, CTHRC1, CTIF, CTNNA1, CTNNBIP1, CTNNBL1, CTNND2, CTPS2, CTSC, CTSG, CTSL, CTTNBP2NL, CTXND1, CUX1, CXCL14, CYB561, CYB561A3, CYB5A, CYB5R1, CYBA, CYBRD1, CYLD, CYP26B1, CYP27A1, CYP2J2, CYP46A1, CYP4B1, CYP4X1, CYRIB, CZIB, DAAM1, DAPK1, DAPK2, DARS2, DAZAP2, DBI, DCAF1, DCAF7, DCBLD2, DCLK1, DCLK2, DCN, DCTN1, DDAH1, DDB1, DDN, DDR2, DELE1, DENND2B, DENND2D, DEPP1, DGAT2, DGKD, DHCR24, DHDDS, DHRS9, DHX32, DHX8, DIAPH1, DIAPH2, DIO2, DIP2B, DIRAS3, DLAT, DLG1, DLGAP1, DLK1, DLL1, DMD, DMKN, DNAAF3, DNAAF9, DNAJA4, DNAJB11, DNAJB4, DNAJB5, DNAJC19, DNAJC5G, DNAJC6, DNALI1, DOCK1, DOCK11, DOCK5, DOCK8, DOK5, DOK6, DPCD, DPP3, DPP4, DPP6, DPT, DPY19L4, DPY30, DST, DSTYK, DUSP15, DUSP16, DUSP3, DUSP8, DYNC1H1, DYRK1B, DYSF, E2F5, EBF1, EBF2, ECH1, ECHDC2, ECM1, ECM2, ECRG4, EDA2R, EDIL3, EDNRA, EEA1, EEF1AKMT1, EEIG1, EFEMP1, EFHC2, EFNA5, EFR3B, EFS, EGLN3, EGR1, EHBP1, EHBP1L1, EIF1B, EIF2S3, EIF4EBP1, EIF4G3, ELK4, ELMOD3, ELOVL7, ELP1, EMC3, EMILIN3, EMP2, ENAH, ENC1, ENDOD1, ENPEP, ENSA, ENTPD4, EPB41L2, EPB41L4B, EPG5, EPHA7, EPHB1, EPHB2, EPHB6, EPHX1, EPM2A, EPS8, ERBB2, ERBB3, ERBB4, ERBIN, ERC1, ERCC1, ERCC5, EREG, ERICH5, ERVMER34-1, ESM1, ESR1, ESR2, ESRRB, ETFB, ETV1, EVL, EXOC6B, EXOG, F13A1, F2R, F2RL1, F2RL2, F3, F8, FADS2, FAIM2, FAM110B, FAM110C, FAM120A, FAM149A, FAM169A, FAM174B, FAM180A, FAM216B, FAM219A, FAM219B, FAM220A, FAM229B, FAM241B, FAM81A, FAM81B, FANCF, FARP1, FASN, FAT1, FBLN1, FBLN2, FBLN5, FBN2, FBXL7, FBXO17, FBXO21, FBXO27, FBXO30, FBXO38, FBXO9, FBXW11, FCGRT, FCHSD1, FDFT1, FDPS, FDXACB1, FECH, FER1L6, FERMT1, FEZ2, FGF1, FGF10, FGF7, FGF9, FGFR2, FGFR4, FHL1, FHL2, FILIP1, FILIP1L, FKBP7, FLNC, FMO2, FMO5, FNDC1, FNDC3B, FNDC5, FNIP1, FOS, FOSB, FOXJ3, FRAT2, FREM1, FRMD3, FRY, FSD1L, FST, FSTL3, FTL, FUNDC2, FUZ, FYB2, FYTTD1, G0S2, G3BP1, GAB2, GABBR1, GABRB1, GALC, GALK1, GALNT15, GALNT18, GAREM1, GARNL3, GARRE1, GAS1, GATA6, GATAD2B, GATB, GATM, GBE1, GCA, GCLC, GCNA, GDA, GDAP2, GDF11, GDF7, GDPD2, GEMIN4, GFOD2, GFPT1, GFRA1, GFRA2, GFRA3, GGA2, GGTA1, GHITM, GHR, GIPR, GJC1, GLDN, GLG1, GLI3, GLIPR2, GLIS3, GLRB, GLS, GLT8D2, GLUD1, GNAI1, GNAL, GNAO1, GNL2, GNL3L, GNS, GOLGA3, GOLIM4, GOPC, GORASP1, GORASP2, GOSR1, GOT2, GPA33, GPAT3, GPC3, GPC4, GPC5, GPD1, GPIHBP1, GPNMB, GPR137B, GPR137C, GPR161, GPR27, GPR85, GPRC5B, GPRIN3, GPSM2, GPT2, GPX3, GRAP2, GRB14, GRB2, GRB7, GRIA3, GRID1, GRIN2A, GRK5, GRXCR2, GSK3B, GSN, GSTM2, GSTM5, GTF3A, GTF3C1, GTF3C5, GUCA1C, GUCY2C, GYG1, GYG2, GYS1, GZF1, H2AJ, H2AZ1, H2BC11, H2BC15, H2BC21, H3C6, H4C8, HAAO, HACD1, HAND2, HAS2, HBEGF, HCCS, HCN2, HDAC9, HDGFL3, HEATR5B, HECW2, HEG1, HENMT1, HERC1, HEXB, HFE, HIF1AN, HINT1, HIPK2, HK1, HK2, HLA-DMA, HMCN1, HMGCLL1, HMGCR, HMGN5, HMOX2, HNMT, HPN, HPRT1, HPS1, HPS5, HS2ST1, HSBP1L1, HSCB, HSD11B1, HSD11B2, HSD17B10, HSD17B11, HSPA12A, HSPA2, HSPA4, HSPA4L, HSPB3, HSPD1, HSPH1, HTR4, HTRA3, HUWE1, IBA57, ICMT, IDH1, IDNK, IER3, IFI35, IFT57, IFT74, IFT81, IGDCC4, IGF1R, IGFBP2, IGFBP4, IGFBP6, IGSF1, IGSF10, IGSF11, IGSF5, IKZF2, IL15, IL15RA, IL16, IL17RD, IL1RAP, IL20RA, IL33, IL6R, ILDR2, IMPA2, ING2, INHA, INPP4B, INPP5F, INSR, INSYN1, INTS2, IQGAP2, IRF6, IRGQ, ISLR, ITGA11, ITGA5, ITGA6, ITGAV, ITGBL1, ITPK1, ITPKC, ITPRIP, ITSN1, IVNS1ABP, JAK1, JAK2, JAZF1, JCHAIN, JHY, JMY, JOSD2, JPH2, KANSL1, KATNIP, KBTBD8, KCNA2, KCNA4, KCNAB2, KCNC4, KCNJ2, KCNJ4, KCNK1, KCNK3, KCNK5, KCNMB4, KCNN2, KCNN3, KCNT1, KCTD7, KIAA0040, KIAA0586, KIAA1191, KIAA1549, KIAA1958, KIDINS220, KIF13A, KIF13B, KIF18B, KIF1A, KIF1B, KIF26B, KIF3A, KIFBP, KIZ, KLF12, KLHDC3, KLHL12, KLHL13, KLHL18, KLHL32, KLHL34, KLHL36, KLK14, KLKB1, KPNA1, KPNA4, KPNA6, KRAS, KY, KYAT3, L3MBTL3, LAD1, LAMA4, LAMB1, LAMC2, LAPTM4A, LARP1, LARP4, LARP6, LCK, LCOR, LDB2, LEP, LEPROTL1, LETM1, LGALS12, LGALS3, LGALS8, LGALSL, LGI4, LGMN, LGR6, LIN52, LIN7A, LINGO1, LLPH, LMAN1L, LMBR1, LMLN, LMO1, LMO3, LMO4, LMOD2, LMTK2, LNPEP, LNX1, LNX2, LOC400499, LONRF2, LOX, LOXL2, LPAR1, LPCAT2, LPCAT4, LPL, LRBA, LRFN5, LRIG2, LRIG3, LRMDA, LRP1, LRRC1, LRRC17, LRRC38, LRRC49, LRRC4C, LRRN3, LRSAM1, LRTM3, LSMEM1, LTB4R, LTBP2, LUZP1, LYRM9, MAB21L1, MAFB, MAGI1, MAGI3, MAGIX, MALL, MAN1A1, MAN1B1, MAP2K5, MAP3K20, MAP3K3, MAP3K7CL, MAP3K9, MAP4, MAP4K4, MAPK1, MAPK10, MAPK4, MAPRE1, MAPRE2, MAPT, MARK3, MARS2, MAST4, MATN2, MB, MB21D2, MBD2, MBP, MCF2, MCL1, MCM6, MCOLN3, MDFIC, MED13, MED14, MED17, MEGF6, MEGF9, MEIS1, MEMO1, MEST, METTL16, METTL21A, METTL6, MFAP3, MFGE8, MFN2, MFSD11, MGAT3, MGP, MGST1, MICAL2, MID1IP1, MIPEP, MISFA, MKRN2OS, MLF1, MLLT11, MLLT3, MMP11, MMP16, MMP19, MMP2, MMS19, MOB1A, MON1B, MORC4, MORN4, MOSPD1, MPC1, MPP3, MPP7, MPRIP, MPZL2, MRC2, MRO, MRPL24, MRPL27, MRPL42, MRPL48, MRPS28, MRPS30, MRPS6, MSRA, MSRB3, MSX2, MT1M, MT1X, MT3, MTCL1, MTHFD2L, MTIF3, MTM1, MTMR1, MTMR2, MTMR9, MTOR, MTPN, MTUS2, MXRA5, MYBL1, MYBPC1, MYBPHL, MYC, MYEF2, MYH10, MYH15, MYH6, MYL12A, MYL2, MYL3, MYO18B, MYOCD, MYOF, MYOM1, MYORG, MYPN, MYRIP, NAA38, NAALAD2, NACC2, NAF1, NANOS1, NARS1, NBEA, NBEAL1, NBPF8, NCALD, NCAM2, NCBP3, NCOA2, NCOA6, NCOR1, NCR3LG1, NDRG4, NDUFAF2, NDUFAF8, NDUFB1, NDUFB2, NDUFS6, NEBL, NEDD4L, NEGR1, NEIL1, NEK11, NENF, NES, NEU3, NF1, NF2, NFATC4, NFU1, NFXL1, NHS, NHSL1, NIBAN1, NINJ2, NINL, NIPBL, NLGN1, NLK, NME5, NMRAL1, NMRK2, NOM1, NOP58, NOP9, NOS1, NOSTRIN, NOVA1, NOXA1, NPAS2, NPPA, NPPB, NPR3, NPTXR, NQO1, NR1D2, NR1H3, NRXN1, NSD2, NSF, NSUN2, NSUN7, NT5M, NTAN1, NTHL1, NTM, NTRK2, NTRK3, NUDC, NUDT16, NUDT4, NUFIP2, NUP188, NUP62CL, NUPR1, NXN, NXPH3, NXPH4, OAF, ODAD4, OGDHL, OLFM1, OLFML1, OLFML2A, OLFML3, OPA1, OPCML, OPN4, ORC2, ORMDL3, OSBPL6, OSR1, OSR2, OTOGL, OTUD7A, OTUD7B, OXCT1, OXNAD1, P2RX6, P2RY1, P2RY11, P3H2, PABIR2, PACS1, PAFAH1B2, PAFAH2, PAG1, PAICS, PAMR1, PAN2, PANK3, PAPLN, PARM1, PARP1, PARP3, PARP8, PATJ, PATL1, PATL2, PAWR, PBX1, PCDH12, PCDH18, PCDH7, PCDH9, PCDHGA1, PCDHGA2, PCDHGA3, PCED1A, PCGF5, PCID2, PCK1, PCK2, PCLO, PCNX4, PCOLCE, PCSK2, PCSK6, PCYT1A, PDCD1LG2, PDCD2L, PDCD5, PDE10A, PDE11A, PDE12, PDE1A, PDE2A, PDE3B, PDE5A, PDE6A, PDE8B, PDGFC, PDGFRA, PDHX, PDK1, PDK3, PDLIM1, PDLIM2, PDZD2, PDZD8, PEAK1, PECR, PEG10, PERP, PEX11A, PEX12, PEX26, PFDN5, PFKFB2, PFKFB3, PGAM1, PGAP4, PGM5, PGRMC1, PHACTR3, PHC3, PHF11, PHGDH, PHLPP2, PHTF1, PI4K2A, PIAS2, PICALM, PID1, PIGG, PIH1D1, PIP4K2C, PITPNC1, PJVK, PKHD1L1, PLA2G4F, PLA2G5, PLAAT3, PLAAT4, PLAAT5, PLAC9, PLAGL2, PLBD2, PLCB2, PLCD3, PLCE1, PLCH1, PLD6, PLEKHA2, PLEKHA3, PLEKHB2, PLEKHO1, PLIN1, PLIN5, PLK2, PLP1, PLP2, PLTP, PLXNA3, PMM2, PMP2, PMVK, PNMA1, PNMA2, PNMT, PNPLA7, PNPO, PODN, POF1B, POGLUT3, POLE4, POLH, POLR1A, POLR1G, POLR2A, POLR2M, POLR3D, POLR3GL, POMC, POMGNT1, POPDC1, PPARA, PPARG, PPFIA4, PPIF, PPIL1, PPM1K, PPP1R12C, PPP1R1A, PPP1R3C, PPP1R3E, PPP1R9A, PPP2CA, PRDX1, PRDX4, PRDX5, PRELID2, PREP, PREPL, PRKAA2, PRKAR1A, PRKAR1B, PRKCA, PRKCD, PRKDC, PROCR, PROM1, PROS1, PROSER1, PRPSAP1, PRPSAP2, PRRG4, PRRT2, PRSS23, PSD4, PSMA3, PSMB1, PSMD8, PSME1, PSTK, PTCD3, PTDSS1, PTGER3, PTGES, PTGIS, PTH1R, PTN, PTP4A1, PTPN1, PTPN11, PTPN13, PTPN14, PTPN21, PTPN3, PTPN5, PTPRE, PTPRF, PTPRJ, PTPRK, PTPRM, PTPRS, PTPRU, PTRH2, PTRHD1, PTTG1IP, PUDP, PXDN, PXN, PXYLP1, PYGL, PYGM, PYM1, QPCT, QSER1, R3HDM2, RAB11FIP5, RAB13, RAB15, RAB20, RAB21, RAB28, RAB33A, RAB3A, RAB3IL1, RAB3IP, RAB4A, RAB9B, RABGAP1L, RAD9A, RAI2, RALGAPA2, RALGDS, RANBP10, RANBP3L, RAP2A, RAPGEF2, RAPGEF4, RARRES1, RARRES2, RASA2, RASA3, RASD2, RASGRP2, RASL11A, RASL11B, RBBP5, RBBP9, RBIS, RBMXL1, RBP1, RBP4, RBX1, RC3H2, RCAN1, RCBTB2, RDH5, RECK, REEP2, REPS2, RERE, RESF1, REST, RET, REV1, RFC2, RFX5, RGMA, RGP1, RGS10, RGS4, RGS9BP, RHAG, RHNO1, RHOD, RHOU, RICTOR, RIIAD1, RIMKLA, RIN3, RIPOR2, RLIM, RMC1, RMND5A, RND2, RNF115, RNF123, RNF130, RNF146, RNF157, RNF217, RNF34, RNF38, RNF43, RNMT, ROBO1, ROBO2, ROBO3, ROCK1, ROPN1, ROR1, RORB, RORC, RPL10A, RPL11, RPL12, RPL13A, RPL15, RPL18A, RPL23, RPL24, RPL26, RPL27, RPL27A, RPL30, RPL31, RPL32, RPL34, RPL35, RPL37, RPL4, RPL5, RPL6, RPLP0, RPN1, RPS11, RPS13, RPS17, RPS20, RPS21, RPS27, RPS3A, RPS5, RPS6, RPS6KA2, RPS7, RPS8, RPS9, RPSA, RRAGD, RRAS2, RRP12, RSPO3, RTN2, RUNX2, RXRA, RXRB, RYR2, S100A10, S100A13, S100A4, S100B, S1PR1, S1PR3, SAA1, SACK1B, SACS, SAE1, SALL2, SAMD12, SAMD4A, SAMHD1, SAMTOR, SBDS, SBK3, SCAF8, SCAMP5, SCARA5, SCD, SCD5, SCN2B, SCN3A, SCN3B, SCN5A, SCO1, SCPEP1, SCRN1, SCUBE3, SCYL2, SDC4, SDE2, SDHAF2, SDR42E1, SEC31A, SEL1L3, SELENBP1, SELENOI, SELENOP, SEMA3A, SEMA3D, SEMA5B, SENP2, SENP5, SERBP1, SERPINA5, SERPINB6, SERPINE1, SERPINE2, SERPING1, SETD7, SEZ6L, SF3B3, SFRP1, SFRP4, SFSWAP, SGCE, SGCG, SGMS2, SH3BP2, SH3D19, SH3RF3, SH3TC2, SHISA3, SHISA4, SHMT2, SHROOM3, SIAH2, SIGLEC1, SIK3, SIL1, SINHCAF, SIPA1L1, SIRPA, SLAIN2, SLC12A2, SLC15A2, SLC19A3, SLC1A5, SLC24A3, SLC25A13, SLC25A14, SLC25A23, SLC25A26, SLC25A28, SLC25A30, SLC25A33, SLC25A34, SLC25A5, SLC26A9, SLC27A6, SLC29A4, SLC2A10, SLC2A12, SLC2A5, SLC30A2, SLC30A3, SLC35A1, SLC35F5, SLC35G1, SLC36A1, SLC36A2, SLC38A1, SLC38A4, SLC38A5, SLC38A7, SLC43A1, SLC45A3, SLC47A1, SLC49A3, SLC4A3, SLC66A3, SLC6A4, SLC6A6, SLC7A1, SLC7A11, SLC8A1, SLC9A1, SLC9A9, SLCO2A1, SLCO2B1, SLIT2, SLIT3, SLK, SLMAP, SLN, SMAD9, SMAP2, SMARCC1, SMARCD2, SMG5, SMIM3, SMOC1, SMTNL2, SMYD2, SMYD5, SNAI2, SNAP23, SNAP91, SNAPC1, SNAPC3, SNCA, SNCG, SNIP1, SNRNP25, SNRNP48, SNX12, SNX24, SNX7, SOCS2, SORBS1, SORBS2, SORCS1, SORL1, SORT1, SOS2, SOSTDC1, SOX11, SOX9, SP140L, SPATS2L, SPG11, SPIDR, SPINT1, SPIRE1, SPOCK3, SPRING1, SPSB4, SPTBN1, SPTLC2, SRC, SREBF1, SREBF2, SRF, SRGAP3, SRL, SRPK2, SSH2, ST3GAL4, ST3GAL5, ST3GAL6, ST6GAL1, ST6GALNAC4, ST8SIA1, ST8SIA2, ST8SIA5, STAM, STARD10, STARD13, STAT4, STAT6, STAU1, STC1, STEAP4, STK32A, STK38L, STK39, STON2, STRN, STS, STXBP5, STXBP6, SUCLG2, SULT1A2, SUSD1, SUSD4, SUSD6, SUV39H2, SVEP1, SVIL, SWAP70, SYBU, SYNC, SYNDIG1, SYNE3, SYNM, SYNPO, SYNPO2L, SYNRG, SYPL2, SYT11, TACR2, TAF8, TANC1, TANC2, TANGO2, TASOR2, TBC1D20, TBC1D9, TBCD, TBL1XR1, TBX18, TC2N, TCAF1, TCAIM, TCEA3, TCF19, TCF21, TCP11L2, TCTN1, TEAD3, TENM4, TENT4B, TENT5C, TESC, TESPA1, TF, TFPI, TGFB2, TGFBR3, TGOLN2, THAP3, THBS4, THNSL1, THRSP, THSD4, THTPA, THY1, TIAM1, TIMM8A, TIMP3, TIMP4, TIPE3, TJP1, TKT, TKTL1, TLL1, TMED4, TMEFF2, TMEM101, TMEM108, TMEM119, TMEM127, TMEM132B, TMEM132C, TMEM164, TMEM18, TMEM185B, TMEM205, TMEM220, TMEM255A, TMEM272, TMEM37, TMEM45A, TMEM54, TMEM71, TMEM74, TMOD2, TMT1B, TNFAIP1, TNFAIP2, TNFRSF11B, TNFRSF12A, TNFRSF19, TNFRSF21, TNFSF13B, TNFSF4, TNIP2, TNK1, TNN, TNNI3, TNNT1, TNNT2, TNNT3, TNRC6B, TOGARAM2, TOMM7, TOR1AIP2, TOX, TP53I3, TP53INP2, TP63, TPD52L1, TPP1, TPRG1, TPRKB, TPSAB1, TRAF6, TRAPPC12, TRARG1, TRHDE, TRIB1, TRIB2, TRIM16, TRIM35, TRIM44, TRIM45, TRIM55, TRIM7, TRIP11, TRMT10B, TRPC4, TRUB1, TSC22D1, TSC22D2, TSKU, TSPAN12, TSPAN5, TSPAN7, TSPAN9, TSPYL1, TSPYL4, TST, TTC28, TTC39A, TTC39C, TTC9, TTR, TTYH2, TUBA3E, TUBA4A, TUFT1, TULP4, TUSC1, TXN, TYRO3, TYRP1, UBA1, UBAC2, UBASH3B, UBE2H, UBE2Q2, UBE2W, UBE3B, UBN2, UBQLN1, UBQLN2, UBR1, UBXN10, UCP3, UFD1, ULK3, ULK4, UNC45B, UNC5B, UNC5C, UQCC5, UQCR11, UQCRB, URB1, USB1, USF3, USP11, USP13, USP22, USP38, USP46, USP5, USP6NL, USP9X, UST, UTRN, UXS1, VAMP1, VAMP5, VAMP8, VASH2, VCAM1, VCL, VCP, VCPIP1, VEGFC, VEGFD, VGLL2, VGLL3, VIPAS39, VIPR1, VIRMA, VIT, VPS41, VPS45, VPS8, VSIG10, VSNL1, VSTM4, VTI1A, VWA5A, WDR27, WDR37, WDR62, WDR74, WDR82, WEE1, WIPF2, WIPF3, WIPI1, WNT2B, WNT5B, WSCD2, WWOX, WWP2, XIRP1, XIRP2, XPNPEP2, XPNPEP3, XPR1, XRCC2, XTBD1, YAF2, YBX3, YIPF4, YIPF5, YLPM1, YPEL1, YPEL2, YWHAB, YWHAQ, ZBTB38, ZBTB47, ZBTB7C, ZC3H10, ZC4H2, ZCCHC17, ZDHHC16, ZDHHC3, ZDHHC9, ZEB1, ZFAND3, ZFHX3, ZFP91, ZFX, ZFYVE19, ZFYVE27, ZKSCAN1, ZMAT3, ZMYM4, ZNF106, ZNF133, ZNF273, ZNF274, ZNF28, ZNF280B, ZNF395, ZNF423, ZNF460, ZNF462, ZNF514, ZNF521, ZNF611, ZNF629, ZNF676, ZNF682, ZNF703, ZNF727, ZNF728, ZNF774, ZNF799, ZNF808, ZNF827, ZNF846, ZNF862, ZNFX1, ZPR1, ZYG11B

Column: 41598_2024_56025_MOESM3_ESM.xlsx-LV_vs_RV_in_Normal-GeneID
Genes (448): AAK1, ABCA6, ABCB1, ABI3BP, ABLIM2, ACE2, ACSS1, ADAMTSL5, ADGRL2, ADGRL3, ADH1C, ADIPOQ, AGTPBP1, AJUBA, AKR1C1, AKR1C2, ALDH1A1, ALPK2, ALPK3, AMOT, ANGPT1, ANKRD2, AOX1, AP3M2, APBA2, AQP3, ARHGAP1, ARHGEF4, ARMH4, ARRB2, ART3, ART4, ART5, ASB18, ASIC1, ASTN2, ATP11A, ATP1A2, ATP2B1, ATP2B4, ATP7B, AVEN, B4GALT6, BCHE, BDNF, BGN, BIRC3, BMP7, BMPER, C1GALT1C1L, C1QL1, C1R, C1RL, C1S, C1orf105, C4orf54, C5orf46, C7, C8orf34, CACNA1E, CACNA2D3, CACYBP, CARNS1, CCDC136, CCND1, CCND2, CCNG1, CD274, CD5L, CDH13, CDHR3, CENPA, CEP192, CFAP251, CFD, CHGB, CHI3L2, CHRDL1, CIDEC, CIMAP3, CLIC6, CLMP, CLSTN2, CLU, CNNM2, CNTFR, CNTNAP2, COL28A1, COL4A4, COL6A6, COQ8A, CP, CPEB4, CPQ, CPVL, CRYM, CSGALNACT1, CSRP2, CSRP3, CTTNBP2NL, CYB561, CYBRD1, CYP2J2, DAPK1, DCAF7, DCLK1, DCN, DDAH1, DDN, DGKB, DIO2, DIRAS3, DLL1, DMKN, DNAAF3, DNAJC6, DPCD, DPP4, DPT, DYRK1B, E2F5, EDIL3, EDNRA, EFEMP1, EFHC2, EGR1, EHBP1L1, EIF2B3, EIF4EBP1, EMC3, ENAH, EPHB1, EPHB2, ERBB4, ETV1, F2R, F2RL1, F3, FAIM2, FAM149A, FAM180A, FAM216B, FAM219B, FAM222A, FAM81A, FAM81B, FARP1, FBLN1, FBXL7, FER1L6, FGF10, FGF12, FGF7, FGFR4, FMO5, FST, GAB2, GALNT18, GALNT8, GAREM1, GCNA, GDA, GFPT1, GJC1, GLRB, GNAL, GOLGA7B, GPC3, GPC5, GPD1, GPNMB, GPR137C, GPR27, GPT2, GRAP2, GRB14, GRIP2, GRXCR2, GSTM5, GYG2, GYS1, H2AJ, H2BC11, H3C6, HCN2, HEG1, HENMT1, HSPA4L, HSPB3, HTR4, IFT74, IGDCC4, IGSF11, IL20RA, ILDR2, IMPA2, INPP4B, INSR, IRF6, ITGA11, ITGA6, ITGB6, ITGBL1, JPH2, KBTBD8, KCNA2, KCNAB2, KCNJ2, KCNJ4, KCNK1, KCNN3, KIF18B, KLK14, LAMC2, LARP6, LCOR, LEP, LEPROTL1, LGALS12, LGALSL, LGMN, LGR6, LMAN1L, LMO4, LMTK2, LPAR1, LRFN5, LRP1, LRRN3, LTBP2, LUZP1, MAGI3, MAGIX, MAP4, MAPK10, MARCHF3, MATN2, MB, MCL1, MDFIC, MEGF9, MFGE8, MGST1, MMP16, MPC1, MRC2, MRPS6, MT1X, MTIF3, MYBPC1, MYH15, MYH6, MYL2, MYO18B, MYOF, MYPN, NAA38, NANOS1, NEK11, NFXL1, NHERF1, NIBAN1, NINJ2, NLGN1, NOS1, NPPA, NPPB, NPR3, NQO1, NSUN7, NTRK2, NTRK3, NUDT16, NUDT4, NXPH3, NXPH4, OGDHL, OLFML1, OLFML2A, OPN4, OTOGL, P2RX6, PAG1, PARM1, PAWR, PCDHGA3, PCID2, PCNX4, PCSK6, PDCD1LG2, PDE2A, PDGFRA, PDK3, PDLIM1, PFKFB2, PFKFB3, PGAM1, PHACTR3, PHGDH, PLAAT5, PLCB2, PLCE1, PLCH1, PLEKHA2, PLK2, PLTP, PNMA2, PODN, PODXL, POF1B, POPDC1, PPFIA4, PPIL1, PPP1R1A, PPP1R1C, PRDX1, PRDX4, PRELID2, PRKAR1A, PRKAR1B, PRKCB, PRKCD, PROM1, PROS1, PTDSS1, PTGIS, PTPN11, PTPN3, PTPN5, PTPRK, PXN, PYGL, PYGM, QPCT, RAB3A, RAB3IP, RABGAP1L, RAPGEF4, RARRES1, RARRES2, RBP4, REPS2, RET, RGS4, RHAG, RIIAD1, RIN3, RNF125, RNF157, RPL12, RPS6KA2, RSPO3, RTN2, RUBCN, RUNX2, S100A10, SCD, SCN2B, SCN5A, SCPEP1, SCUBE3, SELENBP1, SEMA3G, SEMA5B, SERPINA5, SFRP1, SGMS2, SHISA4, SHMT2, SLC15A2, SLC19A3, SLC1A5, SLC24A3, SLC25A33, SLC27A6, SLC2A5, SLC30A2, SLC36A1, SLC36A2, SLC38A4, SLC38A5, SLC45A3, SLC47A1, SLC6A4, SLC7A11, SLC9A9, SLN, SMAD9, SMTNL2, SMYD2, SNAP91, SNCA, SNX24, SNX7, SORL1, SOSTDC1, SPHK1, SPINT1, SPOCK3, SRGAP3, ST6GALNAC4, ST8SIA2, ST8SIA5, STARD10, STAT4, STC1, STEAP4, STMN1, STXBP6, STYXL1, SUSD1, SYNC, SYNDIG1, TBC1D9, TCTN1, TENT5C, TF, TGFBR3, THRSP, TIPE3, TMEM108, TMEM132B, TMEM132C, TMEM255A, TMEM272, TMEM37, TMT1B, TNNT3, TP53INP2, TPRG1, TRHDE, TSKU, TSPAN7, TSPYL1, TTC9, TYRP1, UBXN10, UCP3, ULK4, UST, VCL, VEGFC, VEGFD, VPS8, WNT3, ZDHHC9, ZNF703, ZNF728

Column: 41598_2024_56025_MOESM3_ESM.xlsx-LV_vs_RV_in_Normal-GeneSymbol
Genes (438): AAK1, ABCA6, ABCB1, ABI3BP, ABLIM2, ACE2, ACSS1, ADAMTSL5, ADGRL2, ADGRL3, ADH1C, ADIPOQ, AGTPBP1, AJUBA, AKR1C1, AKR1C2, ALDH1A1, ALPK2, ALPK3, ANGPT1, ANKRD2, AOX1, AP3M2, APBA2, AQP3, ARHGAP1, ARHGEF4, ARMH4, ARRB2, ART3, ART4, ART5, ASB18, ASIC1, ASTN2, ATP11A, ATP1A2, ATP2B1, ATP2B4, ATP7B, AVEN, B4GALT6, BCHE, BDNF, BGN, BIRC3, BMP7, BMPER, C1GALT1C1L, C1QL1, C1R, C1RL, C1S, C1orf105, C5orf46, C7, C8orf34, CACNA1E, CACNA2D3, CACYBP, CARNS1, CCDC136, CCND1, CCND2, CCNG1, CD274, CD5L, CDH13, CDHR3, CENPA, CEP192, CFAP251, CFD, CHGB, CHI3L2, CHRDL1, CIDEC, CIMAP3, CLIC6, CLMP, CLSTN2, CNNM2, CNTFR, CNTNAP2, COL28A1, COL4A4, COL6A6, COQ8A, CP, CPEB4, CPQ, CPVL, CRYM, CSGALNACT1, CSRP2, CSRP3, CTTNBP2NL, CYB561, CYBRD1, CYP2J2, DAPK1, DCAF7, DCLK1, DCN, DDAH1, DDN, DGKB, DIO2, DIRAS3, DLL1, DMKN, DNAAF3, DNAJC6, DPCD, DPP4, DPT, DYRK1B, E2F5, EDIL3, EDNRA, EFEMP1, EFHC2, EGR1, EHBP1L1, EIF2B3, EIF4EBP1, EMC3, ENAH, EPHB1, EPHB2, ERBB4, ETV1, F2R, F2RL1, F3, FAIM2, FAM149A, FAM180A, FAM216B, FAM219B, FAM222A, FAM81A, FAM81B, FARP1, FBLN1, FBXL7, FER1L6, FGF10, FGF12, FGF7, FGFR4, FMO5, FST, GAB2, GALNT18, GAREM1, GCNA, GDA, GFPT1, GJC1, GLRB, GNAL, GOLGA7B, GPC3, GPC5, GPD1, GPNMB, GPR137C, GPR27, GPT2, GRAP2, GRB14, GRIP2, GRXCR2, GSTM5, GYG2, GYS1, H2AJ, H2BC11, H3C6, HCN2, HEG1, HENMT1, HSPA4L, HSPB3, HTR4, IFT74, IGDCC4, IGSF11, IL20RA, ILDR2, IMPA2, INPP4B, INSR, IRF6, ITGA11, ITGA6, ITGBL1, JPH2, KBTBD8, KCNA2, KCNAB2, KCNJ2, KCNJ4, KCNK1, KCNN3, KIF18B, KLK14, LAMC2, LARP6, LCOR, LEP, LEPROTL1, LGALS12, LGALSL, LGMN, LGR6, LMAN1L, LMO4, LMTK2, LPAR1, LRFN5, LRP1, LRRN3, LTBP2, LUZP1, MAGI3, MAGIX, MAP4, MAPK10, MATN2, MB, MCL1, MDFIC, MEGF9, MFGE8, MGST1, MMP16, MPC1, MRC2, MRPS6, MT1X, MTIF3, MYBPC1, MYH15, MYH6, MYL2, MYO18B, MYOF, MYPN, NAA38, NANOS1, NEK11, NFXL1, NIBAN1, NINJ2, NLGN1, NOS1, NPPA, NPPB, NPR3, NQO1, NSUN7, NTRK2, NTRK3, NUDT16, NUDT4, NXPH3, NXPH4, OGDHL, OLFML1, OLFML2A, OPN4, OTOGL, P2RX6, PAG1, PARM1, PAWR, PCDHGA3, PCID2, PCNX4, PCSK6, PDCD1LG2, PDE2A, PDGFRA, PDK3, PDLIM1, PFKFB2, PFKFB3, PGAM1, PHACTR3, PHGDH, PLAAT5, PLCB2, PLCE1, PLCH1, PLEKHA2, PLK2, PLTP, PNMA2, PODN, PODXL, POF1B, POPDC1, PPFIA4, PPIL1, PPP1R1A, PPP1R1C, PRDX1, PRDX4, PRELID2, PRKAR1A, PRKAR1B, PRKCB, PRKCD, PROM1, PROS1, PTDSS1, PTGIS, PTPN11, PTPN3, PTPN5, PTPRK, PXN, PYGL, PYGM, QPCT, RAB3A, RAB3IP, RABGAP1L, RAPGEF4, RARRES1, RARRES2, RBP4, REPS2, RET, RGS4, RHAG, RIIAD1, RIN3, RNF125, RNF157, RPL12, RPS6KA2, RSPO3, RTN2, RUNX2, S100A10, SCD, SCN2B, SCN5A, SCPEP1, SCUBE3, SELENBP1, SEMA3G, SEMA5B, SERPINA5, SFRP1, SGMS2, SHISA4, SHMT2, SLC15A2, SLC19A3, SLC1A5, SLC24A3, SLC25A33, SLC27A6, SLC2A5, SLC30A2, SLC36A1, SLC36A2, SLC38A4, SLC38A5, SLC45A3, SLC47A1, SLC6A4, SLC7A11, SLC9A9, SLN, SMAD9, SMTNL2, SMYD2, SNAP91, SNCA, SNX24, SNX7, SORL1, SOSTDC1, SPHK1, SPINT1, SPOCK3, SRGAP3, ST6GALNAC4, ST8SIA2, ST8SIA5, STARD10, STAT4, STC1, STEAP4, STXBP6, STYXL1, SUSD1, SYNC, SYNDIG1, TBC1D9, TCTN1, TENT5C, TF, TGFBR3, THRSP, TIPE3, TMEM108, TMEM132B, TMEM132C, TMEM255A, TMEM272, TMEM37, TMT1B, TNNT3, TP53INP2, TPRG1, TRHDE, TSKU, TSPAN7, TSPYL1, TTC9, TYRP1, UBXN10, UCP3, ULK4, UST, VCL, VEGFC, VEGFD, VPS8, ZDHHC9, ZNF703, ZNF728

Column: 41598_2024_56025_MOESM3_ESM.xlsx-LV_vs_RV_in_pEF-GeneID
Genes (392): AAK1, ABAT, ABCA10, ABCA6, ABCA8, ABCA9, ABTB3, ACE2, ACKR1, ACSS1, ACTA1, ADAM33, ADAMTS7, ADCYAP1R1, ADGRL3, ADH1B, ADH1C, AKAP12, ALDH1A1, ALDH1L1, ALDH6A1, ALDOC, ALPK3, ANGPT1, ANKRD1, ANKRD2, ANKRD34C, ANKRD65, AP3M2, ARAP2, ARHGAP1, ARHGEF6, ART3, ASS1, ATP1A2, ATP2B4, ATP8B1, B4GALT6, BCHE, BDNF, BEX2, BMP7, BMPER, C1QL1, C1R, C1orf105, C3, C5AR1, C7, CACNA1E, CACNA2D1, CADM1, CALD1, CAP2, CAPG, CCND1, CCND2, CDH19, CDHR1, CENPA, CFAP251, CFD, CHD3, CHI3L2, CHL1, CIDEC, CLIC6, CLMP, CLU, CNTFR, COL11A2, COL24A1, COL28A1, COL4A3, COL4A4, COL6A6, COL9A3, COMMD8, COQ10B, CPA3, CPVL, CPXM1, CRIM1, CRIP3, CRISPLD2, CRYM, CSRP3, CTNND2, CTXND1, CXCL14, CYB561, CYB5A, CYB5R1, CYP2J2, DAZAP2, DCBLD2, DCLK1, DDAH1, DHCR24, DIAPH1, DIO2, DIRAS3, DKK2, DLK1, DLL1, DMD, DNAAF3, DNAJA4, DOCK5, DPT, DUSP3, ECM2, EDNRA, EGLN3, EMILIN3, ETV1, EXOC6B, F2R, FAIM2, FAM81A, FAM9C, FBLN1, FBLN2, FBXO21, FER1L6, FGF10, FGFR4, FHL1, FHL2, FLNC, FOSB, FST, FSTL3, GAB2, GABBR1, GALNT15, GAS1, GATM, GDA, GFRA1, GLRB, GPC3, GPD1, GPR27, GPT2, GPX3, GRIN2A, GRXCR2, GSTM5, GYS1, HCN2, HCN4, HIPK2, HMGCS2, HSPA2, HSPB3, HSPH1, HUWE1, IBA57, IGDCC4, IGF1R, IGSF10, IL15RA, IL17RD, IMPA2, INPP4B, INSR, IRAK3, IRX6, ITGB6, ITGBL1, JAK2, KCNAB2, KCNJ2, KCNK1, KCNK13, KIF1A, KLHDC3, KLHL32, KLHL34, KLKB1, KPNA4, LACC1, LAD1, LAMB1, LDB2, LEP, LGALSL, LGR6, LMTK2, LNPEP, LPAR1, LPCAT4, LPL, LRP1, LRRC4C, LRRC55, LRTM3, LSMEM1, LTBP2, MAP1B, MAP4, MAPK10, MAPRE2, MARCO, MATN2, MBP, MCAM, MGST1, MICAL2, MMRN1, MOSPD1, MPP3, MRPL48, MT1X, MTCL1, MXRA7, MYBL1, MYL12A, MYL2, MYOF, MYPN, NCAM2, NCF4, NFATC4, NFXL1, NHSL1, NIBAN1, NPPB, NPR3, NTRK2, NTRK3, NUP188, OLFM1, ORMDL3, OSBPL6, OTOGL, OTUD1, OXCT1, P3H2, PARM1, PARP8, PCDH9, PCDHGA3, PCLO, PCNX4, PCSK2, PDE11A, PDE2A, PDE6A, PDE8B, PDGFRA, PDK3, PDLIM1, PDSS2, PEAK1, PFKFB2, PGAM1, PHACTR3, PHKA1, PLA2G4F, PLCB2, PLCE1, PLCH1, PLIN1, PLVAP, PPP1R1A, PPP1R9A, PRELID2, PRG4, PROS1, PTPN11, PTPN14, PTPRH, PYGM, PYROXD2, QPCT, RAB11FIP5, RABGAP1L, RARRES2, RASD1, RBIS, RBM5, RBP4, RET, RGS4, RICTOR, RIMKLA, RNF217, RPS6KA2, RRAS2, RRP12, RYR2, S100B, S1PR3, SAA1, SACS, SAMD12, SAMHD1, SCAMP5, SCARA5, SCN2B, SCN7A, SCUBE3, SDC4, SEC31A, SELENBP1, SERPINA5, SERPINE2, SFRP1, SH3BP2, SH3D19, SIRPA, SLC12A2, SLC1A2, SLC1A5, SLC25A23, SLC2A12, SLC30A3, SLC36A1, SLC36A2, SLC38A4, SLC47A1, SLC7A11, SLC9A9, SLCO2B1, SLIT3, SMTNL2, SNAI3, SNAP91, SORBS1, SORT1, SOSTDC1, SPOCK3, ST3GAL6, ST8SIA2, ST8SIA5, STAM, STAT4, STMN1, STRIT1, STXBP6, STYXL2, SVIL, SYBU, SYTL5, TANC2, TC2N, TEAD3, TF, TGFBR3, THRSP, THSD4, TKTL1, TMEFF2, TMEM108, TMEM132B, TMEM132C, TMEM164, TMEM255A, TMEM37, TMOD2, TNFAIP2, TNFRSF11B, TNFRSF12A, TPD52L1, TPRG1, TPSAB1, TRARG1, TRHDE, TRIM7, TSC22D2, TSPAN9, TTC9, TYRP1, UCP3, URB1, UST, VCL, VGLL3, VIT, WEE1, WIPF3, WSCD2, XIRP2, XPR1, YPEL2, ZBTB7C, ZMAT3, ZNF106, ZNF462, ZNF703
